Paper: PMC12501097 (part 3 of 5)
Gene lists read by software from the paper's tables and supplementary files (Rummagene). Names were converted to human gene symbols, whatever the organism studied; row order is not kept.

Column: 41540_2025_586_MOESM2_ESM.xlsx-PI3Ki-geneID
Genes (1069): CHAC1, COX10, KLHL22, ACCS, ZNF571, COLQ, NCOA7, TMEM92, LONRF3, IDS, TESK2, NHERF4, CXCL2, CORO1A, HOMER1, FAM151A, SCN4A, NEURL3, MOV10L1, RPP40, GAS6, ITGA7, TMTC4, RDH11, RAET1L, CLIC5, ARRDC4, RIIAD1, PAQR8, GTPBP2, TIMM9, RSL24D1, ZNF674, PIN4, SERPINB8, SLC6A9, CD70, PLA2G4A, NDUFAF4, TPSB2, MTMR2, FAM229A, UPK2, INTS12, FGGY, TGM2, MMP1, HCAR3, LYZ, SYCP3, DLX3, KCNC3, SIGLEC6, VTCN1, ZNF362, SUSD2, GDPD1, PTGS2, GRAMD1B, ADAM21, CHRNA9, AGR2, PYROXD2, RARG, BCO2, TMEM150B, C1QL1, KCTD7, CTH, DCUN1D4, HSD17B2, AJUBA, FGF20, SCARF2, EIF2S2, RNASEL, H2AC14, VSTM5, DENND6B, AKTIP, ANGPTL7, CMTM1, TAPBP, IGFBP6, HTRA3, CHCHD10, KCNQ1, KLF10, C1QTNF12, HYCC2, COQ8A, TRIM25, CAMK2N1, ANK2, ARHGEF40, SLC48A1, RPS6KL1, ITPKA, CHI3L1, KCNJ2, CXCR2, TM4SF5, TMEM156, NR1D1, MAK16, ABCC3, ADCY2, AMIGO1, BNIPL, CFAP61, CCDC59, ACVR1C, ZSCAN12, OLAH, TIPE1, ERAP2, RSAD2, IFRD1, TNFRSF9, ANKRD11, ZNF671, PNO1, SLC27A2, CRB2, ST3GAL5, ZNF792, VXN, PLAAT4, TIMP2, TSC22D3, NARS1, CACFD1, TMEM38B, DDR2, HERPUD1, COLGALT2, YRDC, PLA2G4F, GTPBP10, SNN, NOL4, CTNNAL1, PBXIP1, HGFAC, LGALS7B, GRN, LGR5, ADAMTSL2, RIOK1, RUBCNL, PMAIP1, MAP1B, ATF7IP2, ARHGAP9, NHSL1, GPR119, RAB32, TIAM2, SELL, SYNE2, CCNG2, LRATD2, SUMF1, SMIM24, CAV1, CYP2C18, PIWIL4, AP1AR, FIGNL1, PRKCE, MCAM, FBLN2, C1orf226, TRIM63, TPP1, SLFN5, GRPEL2, KDM6B, COQ10B, SLC7A5, EIF1, ATG4A, ARL6IP1, CPNE2, CARS1, BLTP3A, KRT16, PAN2, EIF4EBP1, MYH8, BMP2K, PNPLA1, TMEM268, SPAG1, SPMIP1, SLC2A12, FOXL2NB, MYH1, PRKAB2, SERPINB2, GPR161, CEBPB, LPAR5, TIPARP, DEPTOR, TNFRSF13C, CRYBG1, REPS2, POU2F2, SRP19, NPFFR1, ADAD2, IGFL1, GARS1, EEIG2, RCN3, XPOT, AKNA, TSPAN1, FXYD6, BNIP5, LETM2, SLC28A3, VEPH1, TNFRSF12A, CDH15, GNMT, CCK, PVR, SLC6A19, C4orf36, IGF2BP3, STAT2, VASN, ZKSCAN3, CLIC3, TBX15, ANKRD9, TSC22D2, CEACAM1, TMPRSS11F, NECTIN3, MARS1, CXCL3, LURAP1L, SYNPO, DOCK9, HGSNAT, CPT1B, CXCL1, PNPT1, GDF15, FZD2, PLA2G2E, ZFAND2A, SHMT2, RELL2, DCST2, ZCCHC7, RCHY1, EDN2, VWA7, TUBE1, RNF144B, SSTR1, SLC5A9, SLC22A15, PRR5L, FA2H, SYBU, KRABD4, SLCO1B3, FRAT2, LMF1, GPCPD1, EPOR, LRRC8D, ACAD11, SMAD6, CLDN1, TMEM63A, KRT14, KRT6A, GPER1, SEMA3F, FGF21, HSPA9, NRCAM, LAG3, CREB3L4, IFIT3, ADCY6, TTC6, GSDMB, TMEM267, RARB, MMP11, WDR25, COL24A1, CNTN5, SDC3, FAM114A1, ABCB1, TIMM23B, SAMD9, PLAC1, LBH, PKDCC, FAM221A, DRP2, HS3ST5, GFOD1, SLC1A4, OLFML3, TSPOAP1, NWD2, GSDMA, ABCA12, DUSP6, HRC, ADM2, RBM18, HCN3, VARS1, MEGF6, TBX19, PRR15, IFI6, RIMS3, ZNF697, MYO18A, HR, ABCA10, WFDC3, NDUFAF2, DISC1, DHRS2, IER2, GAA, APOL3, ZNF598, HOXB9, TARS1, PRRT2, KLF6, VWA5A, PARP9, DUSP14, MAPK3, IKZF2, SERPINA3, RASA4, PROSER2, SLC38A4, BOD1, CPS1, CMPK2, ABCA2, LGALS3BP, ARC, PHLDB1, HABP2, EYS, IFI27, DPRX, PRSS1, AKR1C2, TOMM40L, FKBP14, ZCCHC24, TMEM204, RASIP1, MSLN, EPAS1, EPRS1, WT1, ADRB1, APOL1, HAX1, FMNL3, BMF, CEBPG, SOX21, SRGAP2C, TUFT1, BTN3A2, IHH, GP1BA, CFAP44, LOC128125814, ALDH3B1, SLC38A1, PLXNA4, HKDC1, LFNG, RHBDD1, FER, MYH4, NLRP12, CSF1R, MOSPD3, BCL11B, TFF1, UGT1A10, ID2, PIP5KL1, RGS8, CD22, ATF3, PPP1R15A, TMPRSS2, INPP1, ADPRM, SYCP2L, UBAP1L, BTC, ZMYND15, LRP5, CKB, MRGPRX1, POU5F1, PYCARD, HOXB3, UTS2, MOCOS, GATA5, HSPG2, CELSR2, ZNF112, ASNS, IGFL4, COL4A1, MYCN, CHAD, KLK11, KCNH3, GPRIN2, ZNF195, AUNIP, KATNB1, MYC, RIPK2, TNC, MECP2, IL1A, TCAF1, C6orf15, SYCP2, L1CAM, U2AF1L4, KRT71, SPINK5, THBS3, MID1IP1, MAFF, CEACAM6, ANO7, SLC3A2, BMP1, BHLHA15, SARS1, COL4A5, PYROXD1, TPPP, RTN4R, TRAPPC6A, NOCT, KCNN2, FHL2, SARM1, PHLPP1, ACOXL, ATF6B, ARHGAP27, JDP2, GTF3C3, SLC40A1, HCLS1, JAG2, GFPT1, ZNF821, ZMYM5, TRIM15, FOSL1, H1-0, EFNA2, ERRFI1, ZNF80, MXD3, FAM86B1, CDK19, STARD9, POLR2M, LRP4, NYNRIN, VIM, RRP12, LAMA3, RNASE4, EPHA2, ITGA5, SPRR2D, PSAT1, PHETA1, MAP1LC3B2, ITGA10, ELL2, C9orf50, EHF, LDLRAD2, RGS16, RBBP8NL, SH2B3, TREH, STK40, LYPD6B, TRIB3, TTLL11, MDM4, BST2, ARHGEF2, BTD, LOC728743, LCA5, SLC16A6, CDC42EP1, CREB3L3, SRGAP2B, OSBPL5, SNAI3, EDN3, SHROOM2, SLC16A9, LOXL2, CAPN8, IL20RB, FOSB, CARD16, NIFK, POMT1, SHC2, MTURN, KLK5, PCED1B, ATXN2L, ZNF703, KLHL3, TMEM278, YIPF7, RNF138, HBEGF, SLC34A3, COL13A1, PSPH, BGLAP, HS3ST3A1, GEM, C1QTNF3, ATOH8, PDK1, TSEN15, NOXRED1, SCYL2, ABCC2, HSPA13, RNASEH1, OR3A2, CST4, CSPG4, SORBS2, S100P, PAPSS2, CPEB1, ATF4, SEMA3B, SBK2, PRSS3, RUNX2, TXNRD1, BLACAT1, RPF2, DUSP1, NR3C2, EGR1, TEKTIP1, ADORA1, MAP3K1, FGFR3, PLP1, MB21D2, MOGAT2, LARS1, GPD1, SLC7A11, NANOS1, GPT2, CYP1A1, GTPBP4, BACE2, S100A5, ENTPD2, KDM7A, SLC2A9, RYR2, AARS1, ABTB1, IFNE, MAP2, BCAS1, PSG4, MCTP1, PTPRH, YAF2, RAB40A, SELENOP, SRMS, SPATA12, FGG, PWWP3B, EFNA1, PIK3IP1, RNF25, DEPP1, PNLDC1, UPK3BL1, MED27, ZSWIM4, CIMIP2A, CHAC2, DLX2, TACSTD2, CSTA, IGDCC4, DEGS2, DDIT3, PLXNB1, GLP2R, TBX4, RASGRP3, RPL22L1, CAPS, PIGZ, ZNF569, CTRL, MUCL3, TBX5, VEGFA, IGIP, DDX60, FN3K, ADAMTS14, NCKAP5, SULT1C2, APOL2, GSTM4, CAPN3, ELAPOR2, TRIML2, ZFP36L2, GPR143, TNFSF10, RBCK1, SLC4A7, MYH13, CCDC152, HK2, SPARCL1, ZHX3, APOC3, CUBN, PAPLN, CTF1, TRIM67, MTSS1, BEST1, PARP10, ZBTB7C, PRPH, IQSEC3, NOS1AP, CCR1, PPAN, MTFMT, ATF5, IMPG2, PRSS35, CLIP4, NUPR1, S100A4, UNC5CL, GPAT3, SPRY4, COL20A1, KLF4, MTMR11, MARCHF8, GK, ALOXE3, CALCOCO2, SPDEF, FAM24B, SH3RF3, KIAA1217, TGFBR3L, PRF1, MIA, FAM184B, RNF186, KIF20A, EGR2, TUBA1A, BTN3A1, EFEMP2, PCDHGA9, ZNF331, ANG, C11orf21, IL21R, JRK, AHNAK2, MAOB, FEZF1, KLK14, PYCR1, LRRC20, DDIT4, MAP1LC3B, MIA2, AKAP12, GOT1, AKR1B10, GXYLT2, SCX, SRFBP1, FLVCR2, ZNF460, NCALD, PSG11, ARG2, WARS1, RUFY1, CFAP263, CRISPLD2, BMP8B, MTHFD1L, YPEL1, GYG1, STMN3, IRAK1BP1, NES, TUBA8, NCF2, ITGB7, TNFRSF10B, RNF41, RCAN1, AHR, KANK3, TREML2, SACK1E, CTSK, PRR15L, KBTBD8, SLC30A10, PTPRR, PDZK1IP1, FOS, LYPD1, PLEKHA6, TXNL4B, WFIKKN1, C2CD4A, TIMM44, LAMA5, ST6GALNAC3, GLIPR1, TXNIP, CDKN2C, CROCC, HAPLN3, CBX4, MOB3C, UPP1, FBXL16, ECM1, ACSL5, CXCL8, FUT1, HLF, TRIM29, RIOK2, TTC39B, KRT75, MARCHF10, STK17A, TRAPPC6B, DDX21, ZNF593, F5, OR10K1, PSG9, ZNF48, GLRX2, FOXO4, SPRR2A, CASTOR2, FLAD1, PTGER1, ERN1, ZBED3, PPM1N, SCUBE2, ARHGEF15, ANGPT2, MTHFD2, ANKRD35, NFIL3, CBX7, LTBP3, ACBD7, TGFA, ZNF593OS, LUM, HOXB4, GET1-SH3BGR, EMP1, ATP1A3, HSPA2, MYH7B, RASA4B, ZNF395, RASD1, UNC93A, SLC16A4, MYL2, PAQR6, ARHGAP31, KRT6B, STPG3, CCDC17, GNRH1, KIF3C, HPN, SRSF7, PTPN13, FAM241A, CFAP52, ARVCF, FGF1, PSG8, FGF18, NPPB, OXNAD1, ATP8B2, HSPA8, C21orf58, ANTXR2, IFITM1, XBP1, CLIP3, OSGIN1, BNIP1, OVGP1, IARS1, CCDC174, TMT1A, EXTL1, ZSWIM5, PROX1, FHDC1, SMOX, TAPBPL, KIF21B, RIN1, ODR4, TRIM45, SLC1A5, PGAP3, PODXL, ARB2A, MFSD2A, NR5A1, ZNF608, MUS81, MATN3, S100A3, KCNN4, PHLDB2, ATP13A5, NAIP, SH3BGR, NAMPT, RABEPK, MOSPD1, DHX58, LRP1, PPARGC1A, ANKRD1, EPN3, EIF5, JAKMIP2, LAT2, WNT2B, PDXP, STC2, BUB1B, NEDD9, CAPN13, LONP1, NDRG4, ASB16, FGF5, YPEL3, SEMA6C, INHBE, TAS2R4, CREB5, LTBP2, TRIM36, TUBB4B, OSBPL7, S100A14, SH2D2A, PPM1M, ZNF610, LY6G6F, IGF2, SPANXN3, EFHB, POTEF, CXCL9, WDR81, ZNF699, TMEM255B, CLEC2D, SPRR2F, GRB10, N4BP2L1, NDRG1, GRIA3, LRRC66, FN1, EPHB3, RPS6KA5, POLR3G, MON1A, IZUMO1, MED8, CATSPER1, MYL7, HCAR2, DNAL1, ANO1, ZNF77, TSPAN8, DPF1, NEFL, RARRES2, ESPN, TRPV1, DNAH17, MT1E, SLC7A9, ASB1, GCNT3, CARD9, FCGRT, PHLDA1, HSPA1L, SPX, FOXN1, BMAL1, PSG3, ENKUR, PDK2, PGC, CEP85L, FPR1, SLC7A1, NR2F1, RP9, MELTF, NNMT, SLC43A1, PLPP3, APOA1, AIF1L, ZNF549, CDH11, DAAM2, NEK3, NTN4, PAGE4, UCP3, ZBTB21, COL5A3, CST5, MT1F, ABCG2, COL9A3, MVP, CYP2E1, MARCO, SPDYE5, POLR3C, GPX8, SHFL, SYCE1, IL16, LRRC3, ZNF862, FAM167B, BTF3L4, FXYD3, YARS1, NUTM2D, SLC23A3, BCAM, MYOM1, ASS1, METTL4, CPEB4, EXOSC8, BAHCC1, DCUN1D5, PDE10A, C1QTNF6, MTMR8, SOCS3, ZFAND1, COL16A1, USP53, CGRRF1, PSORS1C1, GTF2IRD2, MBOAT1, DTX3L, GRIN1, B3GALT4, EGR3, WFDC8, ZC3H12B, UGT1A4, PQBP1, NYAP1, MX2, ARHGAP33, CLDN11, PLCB2, PANX2, ITGB2, EFNB3, EZH1, SCN1B, ST6GALNAC1, GADD45A, SSC5D, GIGYF1, QRICH2, ZNF488, CCDC180, DESI1, SLC46A3, ABCA3, MARVELD1, SLC38A2, FZD4, MT2A, IRF2

Column: 41540_2025_586_MOESM2_ESM.xlsx-PI3Ki-geneSymbol
Genes (1130): ITGA7, XPOT, SYCE1, PPAN, SLC38A1, MON1A, ACAD11, SUSD2, SLC1A4, KLF4, CCNG2, CAPN13, FIGNL1, KIF21B, GRIA3, RNF41, SHC2, KCNQ1, CXCL9, CAPN8, NCALD, LONRF3, UBAP1L, PRPH, RCN3, TMEM255B, LYPD1, NR5A1, FGF21, AJUBA, CREB3L3, GFOD1, GXYLT2, CEBPB, TARS1, SLC30A10, ADCY6, SSTR1, SCUBE2, ATF6B, ATF5, DCUN1D5, TMEM204, CCR1, AMIGO1, CATSPER1, METTL4, SLC7A1, HOXB3, N4BP2L1, GRN, RNASEH1, ADM2, PDE8B, AKR1C2, BMP8B, PNO1, TMEM268, PSAT1, PRKCE, TXNIP, ZSWIM4, SLC27A3, MYH1, PRRT2, CGRRF1, RASGRP3, ANKRD9, FGFR3, FKBP14, LGR5, ANO1, SRGAP2B, DNAH17, PDE10A, ST6GALNAC1, KRT6B, FXYD3, ZCCHC7, TMEM38B, IER3, BCAS1, LDLRAD2, MTFMT, PSG3, AUNIP, MYOM1, EXTL1, ODR4, BORCS8-MEF2B, ZCCHC24, ZBTB7C, CEACAM6, ZNF792, CASTOR2, PDXP, CLIC5, HR, YAF2, H1-0, ZNF821, GPR161, SLC2A9, MXD3, TM4SF5, SARS1, TFF1, FAM221A, ADCY2, TCAF1, EFNA2, PSPH, POLR2M, AKAP12, RIOK2, TNFRSF13C, UTS2, PIGZ, CAPN3, C1GALT1C1, PRR15, RGS8, HSD17B2, BTN3A2, TREML2, C1QTNF6, KRT71, MYL7, COQ8A, ABCB1, GRIN1, PLXNB1, PIP5KL1, GOT1, GIGYF1, MYC, SORBS2, PANX2, ZNF112, SOCS3, EPOR, DNAJC28, RSL24D1, CLDN11, KBTBD8, YIPF7, C21orf58, GET1-SH3BGR, FHL2, QRICH2, MB21D2, KCNC3, SPDYE5, CYP1A1, DENND6B, PSG8, ATG4A, PAQR8, CHCHD10, SAMD9, IFIT3, ZNF460, LY6G6C, WDR81, PLA2G2E, RIIAD1, HLA-DMA, KLK14, TMEM150B, NOL4, SLC1A5, RBCK1, SACK1E, CD70, PDZK1IP1, ZNF362, WNT2B, NHSL1, HS3ST3A1, MBOAT1, SPINK5, APOC3, NUTM2D, HTRA3, PMAIP1, TGM2, EIF5, KRT14, DEGS2, TAS2R14, TNFRSF10B, MARCHF10, PHLDB2, SLC6A9, MUCL3, ERN1, RASD1, BCO2, ADAMTSL2, SESN2, SLC7A9, RARG, PCED1B, CRB2, HSPA13, MOCOS, UNC5CL, FCGRT, SBK2, EFNB3, RNF186, KANK3, LURAP1L, HS3ST5, APOL1, FAM229A, SRP19, CSF1R, ZMYM5, IL20RB, GATA5, SYCP3, OSBPL7, C2CD4A, CMTM1, IL16, WDR25, SELENOP, RIPK2, COLGALT2, EPAS1, LTBP3, KIAA1217, PSG4, CTNNAL1, OLFML3, CTF1, CLEC2D, HPN, DPRX, TMEM63A, IMPG2, FUT1, GPCPD1, OR10K1, MAP1B, EGR1, PTPRH, GPRIN2, MAP1LC3B2, NIFK, ASS1, ARB2A, CXCL8, SLC28A3, PIK3IP1, LPAR5, EGR2, SLC38A2, MBOAT7, COL9A3, EPHB3, IFITM1, TRIML2, GRB10, ST3GAL5, C9orf50, TXNRD1, PCDHB15, BMP2K, YPEL1, EGR3, DUSP14, CAPS, MAP3K1, TESK2, CMPK2, NCF2, ID2, FAM86B2, RASA4B, FGF18, TPPP, REPS2, FN1, NR2F1, RSAD2, SOX21, XBP1, GADD45A, RIMS3, RPF2, RPS6KA5, ZNF598, FMNL3, CALCOCO2, IGF2, SLCO1B3, CARD9, MYH13, SLC40A1, BEST1, BUB1B, PLA2G4F, MOV10L1, ACOXL, INTS12, MYCN, C1QTNF12, CORO1A, LYZ, FEZF1, DLX3, L1CAM, DDX21, UPP1, FAM151A, CLIP4, GNMT, GPAT3, GPT2, VWA5A, MTURN, ATXN2L, ACCS, SH2B3, SLC16A6, ZNF608, STPG3, RNF138, RBBP8NL, MED27, LONP1, BNIP5, AIF1L, PHLDA1, TIMM23B, JRK, BMF, PLAC1, BTD, MTMR2, ATP1A3, MX2, PLCB2, DRP2, CCDC174, MAP1LC3B, CXCL3, KRABD4, AKTIP, RBM18, ZNF593, TOMM40L, YPEL3, CAMK2N1, POMT1, CPEB4, TTLL11, SPRR2D, LARS1, TIMM44, CTSO, ADORA1, TRAPPC6B, IER2, TMEM50B, TRIM31, NR3C2, NYAP1, PGAP3, RIOK1, ASB16, RARB, IFRD1, HSPA8, ASPRV1, TSPAN1, KDM6B, NECTIN3, WARS1, HERPUD1, NOXRED1, TSC22D2, PTPN13, DDX60, CYP2B6, ARHGEF2, INPP1, PDK2, SLC16A4, CROCC, PARP9, KLHL3, FOSL1, C1QTNF3, ALOX5, LAG3, C4orf36, RASIP1, IQSEC3, HAPLN3, ENTPD2, ZNF48, IGFL1, ZNF549, MARS1, ARC, CST5, SPX, IGFL4, TMPRSS11F, MCTP1, ASB1, GARS1, ABCA10, KIF20A, TBX15, SLC48A1, TBX4, HLF, TAPBP, GPX8, HSPA9, CFAP263, EIF1, KATNB1, GCNT3, STMN3, NDUFAF2, MCAM, PRSS1, TRIM29, CYP2E1, POLR3C, TRIM45, LAMA5, PHLDB1, MVP, SIGLEC6, COL20A1, EDN3, GPR143, KLK5, FAM114A1, FHDC1, CARD16, NOCT, DNAL1, BTN3A1, CPNE2, OXNAD1, UGT1A4, HAX1, TMPRSS2, SCYL2, KLF6, RIN1, TACSTD2, MATN3, LTBP2, F5, AARS1, MUC20, ATP8B2, PTPRR, ARHGAP9, PIN4, UPK3B, CHRNA9, SERPINB8, HSPG2, FA2H, ADPRM, ZNF610, BNIPL, NEK3, KCTD7, MYH16, MUS81, SCX, CRYBG1, CDH15, RAB40A, CXCL1, GPD1, MAOB, PSG11, ZNF671, ZFAND2A, FGG, CUBN, MOB3C, VEGFA, SLC16A9, RNASE4, LUM, PRKAB2, SPRY4, ASNS, CTRL, SSC5D, LPCAT1, GSTM4, SYNE2, NWD2, IKZF2, ABTB1, HBEGF, NR1D1, FOXO4, NCKAP5, LCA5, TUBE1, GTF2IRD2, CDKN2C, ABCA2, POU5F1, ITPKA, IFI6, CFAP52, PYROXD2, NPPB, ATF4, PKD1L2, UPK2, ARVCF, ZNF862, BAHCC1, ZNF195, H2AC14, GOLGA8N, S100A5, SNAI3, SLC46A3, POTEF, DAAM2, TMT1A, MICA, B3GALT4, DUSP6, FRAT2, RCHY1, NYNRIN, RTN4R, ZC3H12B, WT1, NNMT, PPM1N, GYG1, CDKN1C, SLC27A2, TRIM25, HCLS1, HCAR3, RP9, SPDEF, DCST2, BCL11B, TUBB4B, NHERF4, PRR5L, GAS6, DHX58, SUMF1, MYH8, MELTF, IRAK1BP1, CAV1, ANKRD11, DUSP8, MTHFD1L, COL4A5, PPM1M, CXCL2, MAK16, PLP1, CBX4, GDF15, MOSPD3, IGIP, ANTXR2, PAPSS2, SYCP2, CKB, YARS1, CCL5, KCNN2, RRP12, CLIP3, MARVELD1, PWWP3B, S100A14, RASA3, CHAC1, STK40, IRF2, MED8, BTC, FXYD6, HYCC2, TIPE1, USP53, CFAP61, FGF20, TNFRSF9, ZNF699, EPRS1, OVGP1, GTF3C3, UGT1A10, ABCA12, DCUN1D4, TRIM36, CPT1B, MSLN, C11orf21, CTH, EFNA1, IGF2BP3, ZKSCAN3, NEU4, NAIP, EZH1, TSPOAP1, SLC6A19, BOD1, ZNF77, ALDH3B1, HSPA2, SGPP1, HRC, PAN2, ZFAND1, HCAR2, PTGS2, TNFSF10, SYBU, KCNH3, SPAG1, PNLDC1, ARG2, SPRR2F, MMP1, LRRC3, SPMIP1, BGLAP, MAFF, STARD9, ADAD2, MT2A, MAP2, ARHGAP27, CLDN1, NFIL3, NDUFAF4, ARHGEF40, NRCAM, COL24A1, COL4A1, NLRP12, ARHGAP33, CST4, SLFN5, STAT2, HLA-DQB1, LMF1, IGDCC4, OR3A2, TIMP2, GFPT1, RNF25, GP1BA, TMEM267, PBXIP1, CXCR2, RARRES2, ALOXE3, TRAPPC6A, PIWIL4, PSORS1C1, MYL2, SH3RF3, MFSD2A, SELL, HSPA1A, PSMB9, CLIC3, EHF, MTMR8, ANGPT2, GDPD1, SLC5A9, ANKRD1, TBX5, PAGE4, ERRFI1, GTPBP2, PRR15L, FGGY, CDC42EP1, LYPD6B, APOA1, SLC23A3, SHROOM2, C1orf226, ACBD7, BST2, FGF5, JAKMIP2, RHBDD1, TGFBR3L, COG5, TNFRSF12A, GNRH1, LRP1, TRPV1, TIMM9, ITGB7, SULT1C2, LRP4, MARCO, ST6GALNAC3, SLC7A5, AGR2, ESPN, PYCR1, ZNF571, COX10, OLAH, CPLANE2, AHR, WHR1, MEGF6, BLACAT1, CIMIP2A, PCDHGA9, WFIKKN1, TIPARP, CCDC180, DPF1, TPSB2, WFDC3, ATP13A5, NDRG4, EYS, AKNA, PHETA1, SPATA12, TEKTIP1, CELSR2, KRT75, IFNE, SEMA6C, VXN, LRP5, NAMPT, LGALS3BP, KLK11, TMTC4, HSPA1B, ACSL5, PPP1R15A, SCN1B, CEACAM1, SDC3, MIA2, EIF2S2, TRIM39, MYO18A, RASA4, AGBL2, ARRDC4, NANOS1, FOXN1, COQ10B, MYH7B, EFEMP2, ADRB1, ZSWIM5, NFKBIB, CSPG4, TTC39B, ELL2, PAQR6, C6orf15, RCAN1, ZFP36L2, FAM24B, SCN4A, PRSS3, HCN3, ITGA10, GRPEL2, SHFL, TPP1, BLTP3A, GLP2R, CDH11, NUPR1, YRDC, VASN, GAA, UNC93A, SRMS, ZNF697, SRGAP2C, ZNF703, CEP85L, MECP2, APOL3, DDIT4, SPARCL1, GTF2H2, HABP2, HK2, MT1F, HOMER1, CREB5, ABCC2, STK17A, PAPLN, CNTN5, COL18A1, OSBPL5, ZNF80, RDH11, GTPBP4, MTHFD2, MOGAT2, SLC38A4, ZNF593OS, RNF144B, NEURL3, PLA2G4A, PLXNA4, BCAM, RELL2, PROSER2, KCNJ2, SEMA3B, TRIM15, BACE2, ARL6IP1, ZBED3, SRFBP1, CCDC17, ZNF674, C1QL1, TUBA8, SLC4A7, TMC4, SEMA3F, MYH4, RUFY1, FER, LY6G6F, BNIP1, IHH, PCK2, GRAMD1B, TUFT1, TIAM2, HOXB4, DLX2, FN3K, FOXL2NB, ENKUR, UCP3, RNASEL, CHI3L1, INHBE, MAPK3, CACFD1, SMIM24, FAM86B1, ANG, LRATD2, COL13A1, ZNF395, NLRP7, TMEM278, NDRG1, ABHD16A, BMAL1, SLC2A12, VIM, APOL2, NARS1, ERAP2, SYCP2L, VTCN1, SMAD6, MDM4, SH2D2A, TAS2R4, IFI27, LBH, ITGB2, SLC34A3, ITGA5, VSTM5, IARS1, ZNF569, NTN4, MRGPRX1, ABCA3, PODXL, TSEN15, FZD4, VEPH1, PVR, LRRC8D, LAMA3, ANKRD35, DOCK9, CDK19, SDCCAG8, RGS16, CD22, ZMYND15, NOS1AP, SPRR2A, CPS1, PQBP1, RPL22L1, PDK1, SNN, TXNL4B, S100P, AHNAK2, PLPP3, TNNI2, WFDC8, ANO7, MIA, ANK2, EXOSC8, AP1AR, FOS, DUSP1, POU2F2, ATOH8, PGC, CREB3L4, ARHGAP31, NEDD9, MTMR11, ZNF488, ANGPTL7, IZUMO1, PYROXD1, CFAP44, SHMT2, PTGER1, STC2, NES, IFNL3, DDIT3, RPS6KL1, KLHL22, KIF3C, ADAM21, ARHGAP11A, VWA7, JAG2, SERPINB2, RUBCNL, AKR1B10, TSC22D3, PPARGC1A, DDR2, TREH, DTX3L, SLC22A15, CSTA, CHAD, LRRC20, FLAD1, PSG9, IGFBP6, SPANXN3, FPR1, HGFAC, TBX19, PMS2, TMEM156, SLC7A11, GPR119, LOXL2, ABCC3, RUNX2, ZSCAN12, MMP11, IL21R, CCNB1IP1, HKDC1, LGALS7B, KLF10, CCDC59, CPEB1, PLAAT4, SH3BGR, OSGIN1, RAB32, SCARF2, IL1A, PLEKHA6, RABEPK, U2AF1L4, COL16A1, KCNN4, MOSPD1, FBLN2, PCDHB4, HGSNAT, GPER1, COL5A3, FBXL16, SMOX, JDP2, CHAC2, PAM16, GSDMA, DISC1, EIF4EBP1, TGFA, MARCHF8, FGF1, SERPINA3, GSDMB, S100A3, ECM1, LRRC66, PHLPP1, GLIPR1, LAT2, EDN2, MID1IP1, GK, CYP2C18, CEBPG, TUBA1A, ZNF331, POLR3G, CRISPLD2, KRT16, LFNG, PNPT1, KRT6A, MT1E, NCOA7, NPFFR1, TAPBPL, UPK3BL1, FAM184B, RYR2, BMP1, IDS, ACVR1C, ZHX3, LETM2, SLC3A2, TRIM67, ATF3, GLRX2, KDM7A, TMEM92, PRF1, PADI3, FOSB, EPHA2, BHLHA15, FAM241A, ZBTB21, SLC43A1, FAM167B, ARHGEF15, CARS1, PARP10, LENG1, ABCG2, S100A4, GTPBP10, HSPA1L, ECM2, HOXB9, TSPAN8, EEIG2, VARS1, COLQ, EMP1, DHRS2, SRSF7, CCK, TRIB3, SYNPO, PROX1, CBX7, THBS3, ELAPOR2, ARHGEF19, BTF3L4, RPP40, MEF2B, TNC, FZD2, ADAMTS14, KRTAP2-3, EPN3, DEPP1, ASF1B, PKDCC, DESI1, DEPTOR, EFHB, RAET1L, MTSS1, NEFL, TRIM63, CCDC152, CTSK, FLVCR2, SARM1, TTC6, PNPLA1, ATF7IP2, GEM, PYCARD, PRSS35

Column: 41540_2025_586_MOESM2_ESM.xlsx-PI3Ki-TAKi-geneID
Genes (1476): MCTP1, LRRN4, THAP2, MIMS2, MAOA, TLR3, HRH1, COL27A1, ATF6B, RIGI, CDK3, ADPRM, ARL4D, ZNF697, KIRREL1, LMF1, VEGFA, SPRY4, DYNLT4, NEK1, MAP1LC3B, CTSD, CLDN11, MOCOS, CTSK, LYG2, ASB1, C5, ORC2, NR1D1, GNG13, KATNA1, SEZ6L2, PSG7, GDPD3, CHD5, AIF1L, FAM229A, PLAC9, NPM3, ITPRIP, HOXB7, TTLL3, IER2, CCK, FLOT2, EVL, GLDC, CFAP263, EXOC3L4, FUT1, ONECUT2, AOC1, ADCY6, AKAP4, KRT13, BCAM, TRPV1, CCN5, GNMT, IDH2, GLIPR2, UBASH3B, NR5A1, CPNE2, FRMPD2, SRMS, SCN9A, TFR2, DENND6B, SCN4A, NANOS1, HSPB6, SELENOP, H3C14, SLC7A1, CPA2, PLEKHB1, INHBC, RBMS2, S100A4, CXCL11, OTOG, B3GALT4, HSPG2, MAPK8IP2, EFNA1, HSF4, VWF, PLB1, NUPR1, ICAM5, GALC, LGR5, RUNX2, EIF1, NPIPB11, IFRD1, CD83, GCNT4, ZMYM5, NPFFR1, KLK8, TMEM268, RAPGEF4, CD47, THEM6, PLA2G4A, KCNIP4, RECQL4, ZC3H6, OR10K1, ABCA2, NEURL3, CHAC1, SHC2, SPATA17, SLC15A3, GPR50, SCARF2, PMAIP1, GSTM4, IFI6, PSG6, FOXA1, KMO, COL5A3, CKB, INPP1, MUS81, CFAP61, APELA, SPP1, CSMD2, KLHDC7A, KRT17, PNPLA6, UPK2, ANKUB1, SLC5A12, TFF1, ZNF460, FSCN2, NPC2, ZNF80, KRT14, APOL1, SLC8A2, LYPD1, FRMD5, HSP90B1, RP9, PIGZ, LMTK1, SH3BGRL, DRP2, C1QL1, DUOX2, STK40, HYCC2, R3HDML, GFPT2, PIN4, XKRX, ASB16, TAPBP, ZNF571, SLC31A2, CEP70, ZBTB7C, HS3ST3B1, GPT2, SH2B1, QRICH2, GABRG2, TRIM63, ALDH3B1, GGT7, IFITM1, BBX, POU5F1, FN1, HSPA2, AP3B2, MXD1, MSLN, SERTAD1, KRT6A, HSPA13, SORBS2, COL7A1, MAPK8IP1, CEBPD, STRC, SLC1A4, IGIP, DHX58, HGFAC, ALDH1L2, TUFT1, ACSBG1, SSC5D, TRPM6, RGS16, IARS1, MYH8, NLRP12, SCUBE2, PITPNM3, GXYLT2, LAG3, EGR3, AP1AR, SPDYE5, RSPH1, NFE2L2, LIME1, PHF20L1, ICOSLG, IL1A, CXCL9, ARID5B, YPEL1, SHC3, CXCL5, RGS8, ITLN1, LIPC, SLC5A9, CARS1, TNS4, ALPP, ANKRD1, PASK, ZDHHC14, EYS, FRMD4B, JAG2, CCDC85A, HMCN2, C1QTNF3, PROSER2, RTN4R, OLAH, ARHGAP33, IL17RE, LCA5, TMEM278, SERPINE1, GPHA2, KLF10, LYRM9, APOL6, NR2F1, KCNH3, FKBP7, S100A3, PPM1M, SNN, ZFAND2A, NBPF19, DNAH1, ZSCAN18, XBP1, LRATD2, SPRR1A, ODAM, BICDL1, MTHFD2, PRODH, ADAM8, ECHDC2, IQSEC3, SERPINA3, FSCN1, IFI27, MALL, PHF19, MMP25, SH3TC2, ROM1, CCSER1, AMIGO2, RSL1D1, S100A10, GRAMD1B, ZNF598, CERCAM, POU6F1, ZFAND1, RND1, ZBTB32, ASIC3, GPAT3, MATCAP1, DDX60, TAS2R1, TELO2, ZCCHC8, DRC12, COX10, STPG3, KLF9, VAV1, PYROXD1, SGSM2, CFAP57, NFKB2, MARVELD1, KLF6, IGF1, KLHL22, S100P, CRELD1, PDGFRL, YARS1, MYL3, GTPBP2, MARCHF10, PNPLA1, DRC2, FAM184B, CXCL14, CALHM1, TNFRSF13C, RASD1, AARS1, PDIA4, NBEAL2, LAMA1, MEX3B, ARRDC4, MTMR2, GNG7, ZCCHC24, GTPBP4, DDIT4, SHROOM1, IGDCC4, INTS12, LRP3, NAMPT, EEIG2, SMIM24, FEZF1, RIPOR2, CLDN2, GARIN1A, CTSH, NUFIP1, TCAF2, GSDMB, NBPF20, IKBIP, CPEB4, ETV4, ASNS, CBX4, SRFBP1, NPIPB8, TMEM163, HEPH, ARVCF, FER, FOLR1, ALS2CL, CAV1, FOS, HSPA9, NBPF10, H3C10, SLC43A1, ANK2, VGLL1, PLA2G2A, AQP7, TAPBPL, IFITM2, POLR3C, ZNF821, CABP4, FGF23, NPAS1, SLC17A5, LRRC20, PLEKHH1, CREB5, EPOR, SDC3, OSBPL6, DUSP6, ANKDD1B, FGG, GPER1, CHMP4C, MAPK3, FCGRT, MYB, DHRS12, ADRB1, NEFL, CCDC78, KIFC2, MLXIPL, SMIM22, MICALL2, SUSD2, MAN1C1, ABCA3, ATP13A5, PRR36, S100A9, ALPI, CXCL10, PSG8, SLC34A3, KCNN1, RUFY1, ANG, RNF144B, RAB11FIP3, FAM24B, TSEN15, DEPTOR, SLC4A4, SSTR1, LIG1, SACK1A, SLCO1B3, ITGA5, GRHL1, GNRH1, ITGAX, LYPD6B, FLG, CYP2E1, SYCP2, TXK, IDUA, ARHGEF17, RCAN1, CSPG5, MYH1, FXYD6, PHLDB2, ANO1, NHSL1, COLGALT2, MARCO, EFNA2, FOXD2, FAM151A, KCNC3, LYPD2, SLC2A1, ADAMTS17, USP13, SNED1, FZD2, SLC22A1, SKIL, WDR97, POMT1, CECR2, PSG11, CFB, MOV10L1, NARS1, RHAG, SIGLEC6, TTC39B, CRELD2, COLEC10, S100A2, NNMT, IFI44, SEC16B, CD101, LAMA5, ANO9, CX3CL1, NT5M, F10, EFR3B, SERPINB2, ALKBH3, EFNA5, ARHGEF2, CEBPG, TRAPPC6B, MYRFL, MSI2, ALPK2, ZBTB21, RRP12, HCAR3, MYH4, PLA2G6, KDM7A, ABCA10, SLC67A1, CA14, C1orf167, UPP1, GPX5, KCNQ1, EPHB2, TMPRSS2, SPRR2A, MCC, STC2, NOS2, ATG4A, MEIS2, HGSNAT, IHH, ZNF608, TNFSF10, SPRR2D, BEST1, ATF3, C6orf141, RNASET2, SH2D3C, VWA7, XPOT, SNAI1, GPR83, SUMF1, PQBP1, FADS1, PNPT1, AMOT, ABCB1, RNF213, FRAS1, LBH, SYTL2, SPSB1, HIVEP2, PJVK, AKNAD1, H2BC4, SHF, DES, MBOAT1, MAGED2, TMTC4, RHOB, ATP6V1B1, JDP2, PLEKHD1, ETFRF1, CSRNP1, CCDC146, RHPN1, CCDC80, CHST7, SSC4D, LGALS2, MAP3K6, SLC38A2, TMEM190, PTGER1, UTP15, GADD45B, CXCR2, MFSD2A, CEP85L, SLAMF7, HS3ST1, GFOD1, ELL3, SEMA3F, BOD1, CASQ1, PAPLN, TRPM5, GADD45A, PRPH, PKDCC, HEY1, GARNL3, PMEPA1, MAFF, FAM241A, TMEM178A, SPRR2F, TRIM25, ZNF81, TSSK6, ATF5, DLX2, TUBA1A, SAMD9, SYNE2, PGAP3, SLFN5, PAWR, GDAP1L1, CROCC, ZNF395, MATN1, ZNF593, GOT1, CYP4B1, MAK16, HCAR2, CALHM5, MYOM1, TBC1D9, MAPK12, GNAZ, FAT2, LIPG, CYTH4, APOBEC2, RIOK1, ZNF391, C10orf95, PAGE4, ANGPT2, OLFML1, CDH11, NTM, SLITRK5, RIMS3, SPMIP1, PLEKHA4, GBP5, SLC6A9, BAHCC1, EPRS1, TCEAL9, FGFR3, PLCH2, DAAM2, TBC1D10C, PER1, ZNF711, GRPEL2, UCP3, BRME1, PTPRH, LRP2, ICAM4, FCGBP, ZMYND15, TIMP2, EFEMP2, TSPO2, PWWP3B, FRMD6, NKAIN4, SLC7A8, NREP, GNRH2, CTXN1, CHAD, PSMB8, VWA5A, INHBE, KLHL5, DZIP1L, LRRC45, NDRG1, H2AC17, TRPM4, SHFL, SH2B3, TARS1, P2RY2, SEPSECS, BHLHA15, PALM2AKAP2, XKR9, NIFK, VRTN, DYRK4, THBS3, SLC22A15, AGRN, EGR1, ANKRD36C, MSMB, CCPG1, ETS1, OR5A1, ISX, RBP2, BTN3A3, RABEPK, PIP5KL1, MNMIP1, CLCN3, PRR19, VSIG2, NEB, PAQR8, UBA7, H2BC11, LENG8, ELL2, ALDH1A1, MYL5, SERPING1, FOXP2, FLNC, IFITM3, TJP3, PRKCG, MFAP2, CYP1A1, TARBP1, RAPGEF5, TMEM204, SLC1A5, ARC, GDAP2, SOCS3, MUC20, INTS6, CYP4F8, ABTB1, ARRDC3, USH1C, PLXNA4, ACHE, POLR3G, TMPRSS5, FAM171A2, GPR153, DACT1, SERPIND1, OR3A2, ALPG, VTCN1, GIGYF1, ARHGAP27, TIMM9, NHERF4, FMNL3, ST3GAL6, DEGS2, TAF1A, RCHY1, KANK3, CLDN19, PRDM6, ZNF114, ATP8A1, RCN3, CPEB1, PTGES, ZNF48, CDC42EP1, PLD2, CYP2C8, P4HA3, CGB7, GAL3ST2, GFPT1, U2AF1L4, BTD, ASPHD2, POLN, LARGE1, TDRD9, PLAAT4, RASGRP3, FXYD3, PRSS35, OR7G2, FOSB, FAM86B1, SLC7A11, TSEN34, ZG16, GLB1L2, DIPK2A, PDXP, PARP10, MRLN, C1QTNF12, REG1A, PCDHGA9, C2orf72, SLC16A4, SYTL5, ACSBG2, CLIP4, ATF7IP2, ZNF671, APOE, FEN1, PELI3, KCNJ13, JUNB, SULT1A4, DENND4A, ZFTA, BPIFB1, TMEM267, SYNGR4, ZNF77, ENPP7, GOLGA8A, NCKAP5, SSH3, SH2D2A, TXNRD3, CYP4X1, DCUN1D5, APBB1IP, ADAMTS14, CCDC183, IDO1, CTRL, SACK1E, LYZ, ANO8, ZNF236, LDLRAD2, PBXIP1, SBSPON, SPATA9, ENGASE, HPN, PAQR6, KBTBD8, YPEL3, HSD17B2, MBNL2, PLRG1, MAPK11, RHOBTB1, CASTOR2, SPX, C1orf216, ZXDB, TMEM156, PLA2R1, FAM234A, C1QTNF6, BNIP5, GPD1, CFI, CCDC141, GSDME, SEMA6C, CMTM1, RRBP1, CPT1B, CDH15, MANEAL, ERCC4, MTMR8, BCAT1, BLTP3A, EXOSC8, ZNF674, PPP1R14D, LYL1, NTMT2, AJUBA, CCDC191, TSC22D3, PTPN12, HKDC1, ADM2, NBPF9, MID1IP1, DUSP1, PFDN2, HBEGF, PRR15, CDKN2B, FGFBP1, SCART1, SMOX, CTTNBP2, MEGF6, TMEM150B, MARCHF3, CLYBL, STPG1, IL16, PRKCE, SEMA5A, SLC16A8, ZNF511-PRAP1, ITGA2, SLC22A14, TLR6, PGGHG, PHLDA1, COL4A5, LOXL2, HCN3, MOGAT2, STMN3, TULP2, NFATC1, RIOK3, LURAP1L, LONRF2, ACTR3C, WDR90, TIPARP, NAIP, IFIT3, SMAP2, APLP1, CSPG4, SHMT2, HERPUD1, FHL3, FMOD, SCYL2, TSPOAP1, FRZB, NFIL3, KCNA10, CFAP410, USP44, IDS, VSNL1, PGS1, USP17L2, FANK1, KIAA0319, ODAD4, PLK3, CEACAM1, ANO7, MTURN, TEX101, MMP1, PIWIL4, VTN, LETM2, CLIP3, UBAP1L, IFIT1, SPTB, GAA, AKNA, PUS10, E2F8, MED27, ZACN, D2HGDH, MGST3, GRN, TSPAN8, FOLR3, DMGDH, RAB11FIP2, MKNK2, SARS1, PRR15L, ZC3H12B, MTHFD1L, KIF7, PCED1B, GYG1, DISC1, TUBE1, PER2, JPT1, ATP13A4, MXRA8, RNF41, GRIN1, CEBPB, RETREG1, CALML4, OVGP1, SCX, DDIT3, PGF, UPK3BL1, FAM167B, ITGB2, NPFF, CLIC5, DNAH8, CCDC50, CCDC59, GM2A, KIF26A, GPR119, CRB2, TAS1R3, DACT2, C1QTNF1, PRSS1, UNC5B, PREX2, LIAS, RASSF4, IL20RB, CLRN3, RASA4B, EXTL1, JMJD7-PLA2G4B, ANXA8L1, ERN1, KDM6B, MYO1A, EGR2, TNC, PSAT1, ST3GAL4, MAP1LC3B2, LRRC3, CACFD1, ZNF569, LTBP1, GCNT3, SH2B2, ATP8B2, REN, DDX21, MROH8, GARS1, CBX2, WTIP, TPP1, SLC25A29, ACAD11, TICRR, NOCT, CYP2W1, PAPSS2, PMEL, TBX15, PRICKLE4, NECTIN3, EPHA2, IL23A, SPTLC3, PCDHGB7, RYR2, SMTNL1, ITGA7, H2AC6, ADAMTS9, PON2, PSG2, RGN, ZNF280C, RARRES2, NRCAM, TTC6, GPAT2, ARHGAP9, SH2D3A, SLC25A4, ABCC3, RGL3, TMCO6, CCNB3, TNNC1, ZRSR2, USP30, VXN, APOA1, BCAS1, NPY4R, GPR19, LOC128125814, TNNT2, H2AC13, TRIM67, MYL2, SHH, SOX21, GTPBP10, MMP23B, C12orf60, STARD9, LRGUK, ARSA, CDKN2C, CA3, SH3BGR, CPA4, NETO2, CBX7, SKAP1, TBX19, TNFRSF25, FKTN, NR4A3, IFNE, NOXA1, LPCAT1, MANF, MMP21, PROM1, LRP1, C21orf58, KATNB1, KIF12, UNC93A, LAT2, ERRFI1, FGF21, SPAG1, MYCN, OSBPL5, NTN4, VAMP4, ACCS, GGT6, IFIH1, GET1-SH3BGR, GLIPR1, HAX1, RBCK1, TRIM45, FLG2, VDR, EID3, PDZK1, KLHL3, SPMIP11, PLXNB1, TXNIP, SPPL2B, CPS1, CAMK2N2, IGF2, PRKAB2, NIPSNAP3B, USP27X, GPR135, BNIP1, ARHGEF40, CAPS, NDUFAF4, EIF5, APOC3, TNFSF13, RASGRP1, PRKG2, SYTL3, ZSCAN12, HOXB2, BMP5, FN3K, SEMA3C, MMP2, PTCD2, PSG5, FADS2, MYO15B, SLC7A5, FAM111B, SLCO2A1, ADIRF, USP3, CCSER2, SLC3A2, DUSP14, TSC22D2, PVR, GPRIN2, HRC, DCP1A, GBP1, KLK5, MON1A, ACSM1, MYH13, KLF4, COL6A3, ACTN2, POLE, CCNK, RPS6KA5, MAP2, AFDN, TMEM132A, SKA1, ITLN2, PRRT2, SEC14L5, AQP5, PHGDH, MEIS3, ZFP36L2, PSG4, SPIRE2, DHFR, PSG9, HOXB8, BCO1, ANKRD42, ZBTB42, APOD, IFI35, EPHA10, SLC19A3, ETV5, BGLAP, ZDHHC1, OAS2, CCDC88A, WARS1, TIAM1, DNAH17, SLC38A1, DDR2, EFNB3, SLC2A12, LRG1, FHDC1, H2BC8, PSG1, CHST9, SRGAP2B, PYCR1, HCST, EBF4, IRAK1BP1, LRRC26, TMEM143, CNTN5, LTBP2, MIA2, TSPAN1, MCAM, SHANK2, NDRG4, RHOBTB2, PTPN13, HSPA8, CCT6B, ATAD3C, USP53, CCNG2, ARB2A, METTL4, RNF25, TNFRSF10B, FKBP14, PRAP1, ABCA5, TMEM94, KLK11, GALNS, ZNF862, JCHAIN, H2BC9, CRIP1, MX2, SCFD2, SYNGAP1, RBM27-POU4F3, IKZF2, N4BP2L1, TAC3, PGC, GGT1, TMEM255B, OASL, SAMD10, L3HYPDH, TCAF1, SLC44A3, LHPP, RASL11B, TRIML2, SPINK5, SARDH, GPR137C, MUCL3, POLR2M, UPK3B, SYCP3, IZUMO1, CP, RGL4, RHBDD1, SQLE, HTRA3, SLC26A8, TXNRD1, DMPK, GSG1, IL18, NEDD9, LAMB2, UNC5CL, ATG16L2, SLC9A4, PFKFB2, BPHL, CCDC86, NECAP1, KIF21B, IGFBP6, PTN, CTH, H1-0, COLEC12, HS3ST3A1, PRG4, CORO1A, ANGPTL7, TP53I11, STAMBPL1, CNFN, MATN2, HAPLN3, CMPK2, PDLIM5, PSG3, WNK3, BANF2, CSTA, IL1RN, KCNN2, RASL11A, MVP, FZD4, ORAI2, CCDC174, APOL3, KLK14, DMBT1, DESI1, TRAPPC6A, PANX2, GAS6, SOWAHC, TTLL11, RPS6KL1, ZC3HAV1, OGDHL, LCP1, TMC4, RBM41, WDR81, ENTPD2, GDF15, TTN, TFF3, PDZK1IP1, LARS1, AKR1C2, PPM1H, DNMT3L, MARS1, LCN12, SHANK3, ZCCHC7, CLU, CTSO, MRGPRX1, S1PR3, MTSS1, RASA4, TP73, GTF2H2C, TRIB3, TIMM44, AKTIP, RAPGEF3, IL21R, CRIP2, HSD3B1, ALKBH8, GGTLC3, FOSL1, E2F1, EDNRB, CFAP44, TNFRSF9, KRT16, LAMB1, PI3, GLRX2, PLP1, EIF2S2, HOXB9, RAB40A, SERPINB8, BST2, FBXL16, OSBPL7, ARHGAP24, CPNE4, SYCE1, ANXA6, DMRTA1, UGT1A10, MME, EFCAB8, GPR161, RSL24D1, CPNE7, ZNF699, MXD3, TRIM15, PHYH, TREH, NRBP2, MUC1, SEMA4G, HSPA1L, PPP1R15A, BHLHE40, MSS51, MPP1, GTF3C3, NR3C2, SEC31B, CD300LF, BTN3A2, HK2, RNASE4, ALOXE3, DCST2, PTGS2, MDK, AMDHD2, AKAP12, ATP2A3, ENOX1, KLK1, SLC25A40, RPP40, ANKRD9, IRF2, CALCOCO2, RIMKLB, HERC5, MICAL2, ALX3, CARD16, CXCL8, MELTF, ATP8A2, TNNI1, CYP4F2, SH3PXD2B, AGR2, GRB10, DNAH5, OLFML3, CST4, BTN3A1, ATP1A3, TCP11L2, POU5F2, EIF4EBP1, CHRNA9, ESPN, SMPX, RASIP1, POLR3D, ABCG2, PDE6A, MGAT3, AHR, GEM, TMEM50B, CCDC180, GRIP2, TMEM82, PSPH, LGALS3BP, ZMYND10
